Paper: PMC5731705 (part 2 of 2)
Source: Rummagene, which extracts columns of genes from supplementary tables. Genes are given as human symbols even where the study used another organism, and not in the table's order.

Column: pone.0189664.s004.xlsx-DN_vs_Null-GO_0005615
Genes (92): ABI3BP ACE ACTA2 ACTC1 ADAMTS5 AKR1B1 ANGPT1 ANGPTL2 ANGPTL4 APOD APOE ASAH1 CCBE1 CCL2 CCN5 CFD CKLF CLEC3B CLU COL15A1 COL7A1 COMP CPD CPXM1 CRLF1 CTBS DDR1 DKK1 DNAJC9 DPT EGFL7 ENPP1 EREG F3 FAP FJX1 FLT1 GBA1 GDF10 GDF15 GPC4 GPRC5B GRN H2BC12 HMOX1 HSPA2 HSPB1 ICAM1 IGF2R IGFBP5 IGFBP7 IK IL1B IL6 INHBA KRT34 LCP1 LUM LY96 MANF MCAM MFGE8 MIF NUDT1 PLAT PTGDS PTN S100A4 SEMA3A SEMA3B SEMA3D SEMA3F SEMA4B SERPINB7 SFRP1 SFRP2 SIPA1L3 SLC2A1 SMPD1 SMPDL3A SPON1 SRPX2 STC2 SULF1 SULF2 THBS4 TNFAIP2 TNFAIP6 TNXB WNT2 WNT5A ZFC3H1

Column: pone.0189664.s004.xlsx-DN_vs_Null-GO_0042555
Genes (10): MCM2 MCM3 MCM4 MCM5 MCM6 MCM7 MCM8 MCMBP MMS22L TONSL

Column: pone.0189664.s004.xlsx-DN_vs_Null-GO_0008283
Genes (160): ACE ACVRL1 ADAMTS1 AKIRIN2 AKR1B1 ANGPT1 APOD APOE AQP1 ARID2 ATF3 ATOH8 AZI2 BOP1 BRCA1 BRIP1 CCL2 CCND1 CCND3 CD47 CDC25A CDC6 CDCA7 CDCA7L CDH2 CDK2 CDKN1B CDKN2D CITED2 CKLF CLK1 CLU CNN1 COL8A2 CRLF1 CTPS1 DDR1 DHCR24 DNMT1 DPT E2F1 E2F8 EFNB1 EGFL7 EGR1 EIF5A ELN EML1 EMP1 EMP2 EMP3 EPHA2 EREG ERRFI1 ETV5 F3 FAP FAT4 FIGNL1 FLT1 FOXF1 GINS1 GINS4 GLI2 GNG5 GPAM GPC4 GPNMB GSDME HAS2 HELLS HMGA1 HMOX1 ID1 ID2 IFIT3 IFITM1 IGFBP5 IGFBP7 IL1B IL6 IL7R INHBA IRS2 ITGA1 JUNB KDM5B KLF13 LGR4 LHX9 LRP5 LRP6 MARCKSL1 MCM10 MCM7 MDM2 MIF MMP12 MYC NASP NCAPG2 NGFR NR2F2 NRG1 OSR1 PAK1 PBX1 PCNA PDE5A PENK PNP POLA1 PTGDS PTGES PTGS2 PTN PTPRJ PTPRK PTPRM PTPRN RAC2 RBPJ RERE RPS6KA2 RRM1 S100A6 SATB1 SEMA5A SERPINB7 SFRP1 SFRP2 SHCBP1 SIX1 SIX4 SLC25A5 SMARCD3 SOX4 SPRY2 SULF1 SULF2 TBK1 TBX3 TCF19 TFAP2A TFDP1 TGFB1 TGM2 THBS4 TIPIN TNFRSF1B TNS3 TP53INP1 TSPO UCHL1 UHRF1 WNT2 WNT5A ZFP36 ZMIZ1 ZNF503

Column: pone.0189664.s004.xlsx-DN_vs_Null-GO_0007155
Genes (118): ABI3BP ACVRL1 ADAM15 AJUBA ALCAM AMIGO2 ANGPT1 ANTXR1 APBB1IP APOD AZI2 BCAS3 CAPG CCL2 CCN5 CCND3 CD47 CDH2 CITED2 CNN2 CNTNAP1 COBLL1 COL15A1 COL5A3 COL7A1 COL8A2 COMP CTPS1 CYP26B1 DAB1 DDR1 DPT EFNB1 EGFL7 EGR1 EMP2 EPHA2 FAP FAT1 FAT4 FBLIM1 FOXF1 GBP1 GLI2 GPAM GPM6B GPNMB HAS2 HSPB1 ICAM1 ID1 IGFBP7 IL1B IL6 IL7R ITGA1 ITGA11 ITGA4 KIF26B LAMA2 LAMB3 LCP1 LDB1 LMO7 LRP6 MCAM MFGE8 MIA3 MPDZ MYL9 NCAM1 NIBAN2 NINJ1 NT5E PAICS PAK1 PARK7 PCMT1 PDE5A PDLIM1 PHLDB2 PLEKHA2 PNP PPL PREX1 PRLR PTN PTPRJ PTPRK PTPRM PTPRS RAC2 RGMB RPL34 RUVBL1 S100A10 SATB1 SDC4 SEMA5A SFRP1 SFRP2 SLC7A11 SNED1 SOX4 SPON1 SRPX2 SSPN SVEP1 TENM3 TGFB1 TGM2 THBS4 TNFAIP6 TNIP1 TNXB TYRO3 WNT5A YKT6

Column: pone.0189664.s004.xlsx-DN_vs_Null-GO_0007267
Genes (83): AKAP9 ANK2 APOE BDNF CALCOCO1 CAPRIN2 CCL2 CCN5 CCND1 CDH2 DAAM1 DACT1 DKK1 DMPK EFNB1 EGR1 EGR2 EIF4A3 EPHA5 EREG ETV5 FAT1 FJX1 FZD1 FZD2 GDF15 GLI2 GNAI1 GPC4 GPRC5B GRIK2 IK IL1B IL6 INHBA IRS2 ITPR3 KREMEN1 LAMA2 LDB1 LGR4 LRP5 LRP6 MYC NCAM1 NISCH NPTX2 NQO1 NXN OXCT1 OXTR PARK7 PENK PLK2 PTGS2 PTN PTPRN PTPRS RAB8B RBPJ RSPO3 RSPO4 SEMA3B SEMA5A SFRP1 SFRP2 SIPA1L1 SLC1A4 SLC25A5 SLC29A1 SLC2A1 SOX4 SULF1 SULF2 TBL1XR1 TBX3 TLE4 TNFAIP6 TNIK TNRC6A TRHDE WNT2 WNT5A

Column: pone.0189664.s004.xlsx-DN_vs_Null-GO_0042127
Genes (122): ACE ACVRL1 ADAMTS1 AKIRIN2 AKR1B1 ANGPT1 APOD APOE AQP1 ARID2 ATF3 ATOH8 BRCA1 BRIP1 CCL2 CCND1 CD47 CDC6 CDCA7 CDCA7L CDH2 CDK2 CDKN1B CDKN2D CNN1 CRLF1 DDR1 DHCR24 DNMT1 DPT E2F1 EFNB1 EGFL7 EGR1 EIF5A EMP2 EMP3 EREG ERRFI1 ETV5 F3 FAP FLT1 FOXF1 GLI2 GNG5 GPAM GPNMB GSDME HAS2 HMGA1 HMOX1 ID1 ID2 IFIT3 IFITM1 IGFBP5 IGFBP7 IL1B IL6 INHBA IRS2 ITGA1 JUNB KDM5B KLF13 LRP5 LRP6 MARCKSL1 MDM2 MIF MMP12 MYC NGFR NR2F2 NRG1 OSR1 PAK1 PBX1 PDE5A PNP PTGDS PTGES PTGS2 PTN PTPRJ PTPRK PTPRM PTPRN RAC2 RBPJ RPS6KA2 S100A6 SEMA5A SERPINB7 SFRP1 SFRP2 SHCBP1 SIX1 SIX4 SLC25A5 SMARCD3 SOX4 SPRY2 SULF1 SULF2 TBX3 TFAP2A TFDP1 TGFB1 TGM2 THBS4 TIPIN TNFRSF1B TNS3 TP53INP1 TSPO WNT2 WNT5A ZFP36 ZMIZ1 ZNF503

Column: pone.0189664.s004.xlsx-DN_vs_Null-GO_0031012
Genes (46): ABI3BP ADAMTS1 ADAMTS5 AGRN ANGPTL4 APOE BGN CCBE1 CCN5 CLEC3B CLU COL15A1 COL4A1 COL4A2 COL5A3 COL7A1 COL8A2 COMP DPT EGFL7 ELN F3 GPC4 HSPB1 IGFBP7 LAMA2 LAMB3 LUM MFAP5 MFGE8 MMP11 MMP12 NTN4 OLFML2A PTN RARRES2 RPS18 SFRP1 SFRP2 SLC25A5 SPON1 TFPI2 TGM2 THBS4 TNXB WNT2

Column: pone.0189664.s004.xlsx-DN_vs_Null-GO_0005657
Genes (23): CDC45 DNMT1 GINS2 GINS4 MCM10 MCM3 MMS22L PCNA POLA1 POLA2 POLD1 POLD3 POLE2 POLE3 PRIM1 PRIM2 RFC2 RFC3 RPA1 RPA2 TIPIN TONSL UHRF1

Column: pone.0189664.s004.xlsx-DN_vs_Null-GO_0022414
Genes (97): ACE ADAM15 ADAMTS1 AKR1B1 ANTXR1 ASF1B BPTF CCL2 CCND1 CCNYL1 CDK2 CDKN1B CITED2 CREBRF CYP26B1 DDR1 DHCR24 DSN1 DUSP1 E2F1 E2F8 EGR1 EMP2 EPAS1 EREG ETV5 EXO1 FANCG FMN2 FOS FOSB GLI2 HAS2 HOXA11 HS6ST1 HSPA2 ICAM1 IFT81 IGF2R IGFBP5 IGFBP7 IL1B INHBA JUNB KDM5B KRT19 LGR4 LHX9 LRP6 MCM8 MFGE8 MSH2 NASP NR2F2 NUDT1 OSR1 OXTR PARK7 PBX1 PCNA PDE5A PLA2G4C PPAT PRLR PSG1 PSG4 PTGDS PTGS2 PTN PTPRN RAD51 RBPJ RPL39L RPS6KA2 RRM1 RSPO3 RUVBL1 SEMA3A SFRP1 SFRP2 SIX4 SMC1A SOCS3 STC2 STRA6 SULF1 TBX3 TGFB1 TIPARP TNFAIP6 TRIP13 TXNRD3 TYRO3 UMPS WNT2 WNT5A ZMIZ1

Column: pone.0189664.s004.xlsx-DN_vs_Null-GO_0044702
Genes (87): ACE ADAM15 ADAMTS1 AKR1B1 ASF1B BPTF CCL2 CCND1 CCNYL1 CDK2 CDKN1B CITED2 CYP26B1 DDR1 DHCR24 DSN1 DUSP1 E2F1 E2F8 EGR1 EMP2 EPAS1 EREG ETV5 EXO1 FANCG FMN2 GLI2 HAS2 HOXA11 HS6ST1 HSPA2 ICAM1 IFT81 IGF2R IGFBP7 IL1B INHBA JUNB KDM5B KRT19 LGR4 LHX9 LRP6 MCM8 MFGE8 MSH2 NASP NR2F2 NUDT1 OSR1 OXTR PARK7 PCNA PDE5A PPAT PRLR PTGDS PTGS2 PTN PTPRN RAD51 RBPJ RPL39L RPS6KA2 RRM1 RSPO3 RUVBL1 SEMA3A SFRP1 SFRP2 SIX4 SMC1A SOCS3 STC2 STRA6 SULF1 TBX3 TGFB1 TIPARP TNFAIP6 TRIP13 TXNRD3 TYRO3 WNT2 WNT5A ZMIZ1

Column: pone.0189664.s004.xlsx-DN_vs_Null-GO_0016477
Genes (101): ACE ACVRL1 ADAM15 AJUBA ANGPT1 APOD APOE ARID2 ATOH8 BCAS3 BDKRB1 CCBE1 CCL2 CD47 CDH2 CH25H CITED2 CKLF CYGB DAB1 DDR1 EFNB1 EMP2 EPHA2 F3 FAP FAT1 FLT1 FOXF1 HAS2 HMOX1 HSD3B7 HSPB1 ICAM1 ID1 IFITM1 IGFBP5 IL1B IL6 IRS2 ITGA1 ITGA11 ITGA4 LAMA2 LCP1 LDB1 LDB2 LRP5 MCAM MDK MDM2 MEOX2 MIA3 MIF MMP12 MYLK NEXN NISCH NR2F2 NRG1 OGDH OSBPL8 PAK1 PDE4B PHLDB2 PLAT PLCG1 PREX1 PTGS2 PTN PTPRJ PTPRK PTPRM RAC2 RARRES2 RERE RIGI SDC4 SEMA3A SEMA3B SEMA3D SEMA3F SEMA4B SEMA5A SFRP1 SFRP2 SIX1 SIX4 SLC7A11 SRPX2 SULF1 TGFB1 THBS4 TNFAIP6 TNS3 TP53INP1 TSPO TYRO3 WNT5A ZC3H12A ZSWIM6

Column: pone.0189664.s004.xlsx-DN_vs_Null-GO_0006928
Genes (123): ACE ACTC1 ACVRL1 ADAM15 AJUBA ALCAM ANGPT1 ANK2 APOD APOE ARID2 ATOH8 BCAS3 BDKRB1 BDNF CCBE1 CCL2 CCNYL1 CD47 CDH2 CDKN1B CH25H CITED2 CKLF CYGB DAB1 DDR1 DYNC2H1 EFNB1 EGR2 EMP2 EPHA2 EPHA5 EREG F3 FAP FAT1 FLT1 FMN2 FOXF1 GLI2 HAS2 HMOX1 HSD3B7 HSPB1 ICAM1 ID1 IER2 IFITM1 IFT81 IGFBP5 IL1B IL6 IRS2 ITGA1 ITGA11 ITGA4 KIF26B LAMA2 LCP1 LDB1 LDB2 LHX9 LRP5 MAPK8IP3 MCAM MDK MDM2 MEOX2 MGARP MIA3 MIF MMP12 MYLK NCAM1 NEXN NGFR NISCH NR2F2 NRG1 NTN4 OGDH OSBPL8 PAK1 PDE4B PHLDB2 PLAT PLCG1 PREX1 PTGS2 PTN PTPRJ PTPRK PTPRM RAC2 RARRES2 RERE RIGI SDC4 SEMA3A SEMA3B SEMA3D SEMA3F SEMA4B SEMA5A SFRP1 SFRP2 SIX1 SIX4 SLC7A11 SRPX2 SULF1 TGFB1 THBS4 TNFAIP6 TNS3 TP53INP1 TSPO TYRO3 UCHL1 WNT5A ZC3H12A ZSWIM6

Column: pone.0189664.s003.xlsx-DN_vs_control-Gene
Caption: is included in electronic format including test statistics and an estimation of fold change (**S1 File**)  Significant Differentially Expressed Genes in control and COL6-RD fibroblasts with dominant negative or null mutations.(XLSX)  Click here for additional data file
Genes (570): ABCA1 ABI3BP ABLIM3 ABTB2 ACE ACKR3 ACTG2 ACVR2A ACVRL1 ADAMTS5 ADAMTSL1 ADCY3 ADCY7 ADH1B ADM2 AEBP1 AFAP1 AFF1 AGRN AKR1B1 AKR1C3 ALCAM ALDH1B1 ALDH3B1 AMPD3 AMPH ANGPT1 ANKH ANTXR1 APBB1IP APOD APOL3 AQP1 ARHGAP29 ARL4C ARL6IP1 ARMC9 ARPC3 ARRDC4 ASAH1 ASPM ATOSA ATP6V0C ATP6V0E1 ATP6V1A ATP6V1E1 ATXN2 AURKA BAALC BDKRB1 BDNF BHMT2 BMP2 BOC BST2 C1orf198 C1orf21 C3 C5orf15 CARHSP1 CBLB CBS CBX5 CCDC8 CCDC9B CCL2 CCL7 CCN2 CCN4 CCNB1 CCNB2 CCNG2 CCNYL1 CD82 CDC42EP1 CDC6 CDCA3 CDCA7L CDCP1 CENPE CENPF CFD CHI3L1 CHMP1B CIRBP CIT CKAP2 CKS2 CLEC3B CLU CMKLR2 CNGA3 CNIH3 CNTNAP1 COL11A1 COL14A1 COL15A1 COL5A3 COL7A1 COL8A2 COMP CORO2B CPED1 CPNE7 CPSF1 CPXM1 CPZ CRIM1 CRISPLD2 CRLF1 CRYAB CSF3 CSPG4 CTDSPL CTSA CTSK CTSS CUL4B CUTA CXCL2 CXCL3 CXCL5 CXCL6 CXCL8 CYB5R2 CYBA CYP1B1 CYP26B1 DCTPP1 DDR1 DEPTOR DHCR24 DLGAP5 DNMBP DPP4 DPT DPYD DTNA DUSP10 DUSP4 DUSP6 DYNLRB1 DYRK1B E2F1 ECM1 EDN1 EFEMP1 EFNB1 EGR1 EGR2 ELAPOR2 ELK4 EMB EMG1 EMP1 ENC1 ENOX1 EPAS1 EPB41L1 EPDR1 EPS8 ERAP2 ERRFI1 ETV5 F2RL2 FADS3 FAM180A FAM241A FAP FAT1 FBXO17 FBXO32 FIBIN FKBP5 FMOD FN3KRP FOS FOXP1 FOXQ1 FST FTL FUCA1 FZD4 G0S2 GABBR2 GADD45B GALNT15 GALNT5 GALNT6 GAS1 GAS7 GASK1B GBA1 GBP1 GDF10 GGH GLIS1 GLIS2 GLMP GM2A GNG2 GNG5 GNPTAB GPAT2 GPM6B GPNMB GPR153 GPT2 GRIK2 GRN GSDME GSTM5 GTSE1 GUCY1B1 H1-2 H2BC12 HDAC9 HEPH HERC6 HEXIM1 HIC1 HK2 HMMR HMOX1 HNMT HOXB3 HOXB4 HOXB5 HOXB7 HOXB8 HS6ST1 HSPA2 HSPB1 HSPB7 HSPB8 ID1 ID2 ID3 IER2 IER3 IFI27 IFI30 IFI44 IFI6 IFIH1 IFIT1 IFIT2 IFIT3 IFITM1 IGF2BP3 IGF2R IGFBP2 IGFBP5 IK IL1B IL1RN IL24 IL4R IL7R INSYN2B ISLR ITFG1 ITGA2 ITGA3 ITGA6 ITIH5 JADE1 JCAD JOSD1 KANK1 KAZALD1 KCNJ15 KCNK15 KCNK2 KCNQ5 KCTD12 KCTD15 KIF14 KIF18A KIF20A KIF20B KIT KLF2 KNSTRN KREMEN1 KRT7 KRTAP1-5 KRTAP2-3 LAMB3 LAPTM5 LAYN LDB1 LENG8 LMCD1 LNX1 LOXL4 LPXN LRRN4CL LY6K MAFB MAGED1 MALL MAPK8IP3 MARCKSL1 MATN2 MBOAT2 MCM2 MCM3 MCM5 MCM6 MCOLN1 MCUB MDK ME1 MED13L MEDAG MEGF6 MEIS1 MEOX2 MET MEX3B MFAP4 MFAP5 MFGE8 MGST1 MID1 MIF MKX MLLT11 MMP12 MMP14 MOCOS MOK MTX3 MX1 MX2 MYC MYL9 MYLIP NABP1 NAMPT NCAM1 NCEH1 NDUFA3 NDUFA7 NECTIN1 NECTIN3 NEDD9 NEK2 NES NEU1 NEXN NFIB NFIL3 NFKBIA NINJ1 NIPAL3 NNMT NOTCH3 NPAS1 NPM3 NQO1 NRG1 NRIP3 NRN1 NRP2 NTN1 NUAK1 OAS1 OAS2 OLFM2 OLFML2A OSR2 OSTM1 OXCT1 OXTR P3H2 PCDH10 PCDH18 PCK2 PCOLCE2 PCSK9 PDE1C PDE4B PDGFD PDGFRB PDGFRL PDLIM2 PEAR1 PHETA2 PHLDA1 PKDCC PKIG PLA2G4C PLAC9 PLCG1 PLEKHA2 PLK1 PLK2 PLOD2 PLSCR4 PLXNA3 PLXNB3 PLXNC1 PODN POLR2G PON2 POPDC3 POU2F2 PPL PPP1R3C PRDM1 PRKG2 PRSS23 PRUNE2 PSG4 PSG5 PSPH PTGER2 PTGES PTN PTPRN PTTG1 PTX3 PXK PYCR1 QPCT RAC2 RBM24 RBM3 RDH10 RGCC RGS3 RHOB RHOQ RIGI RIPOR3 RMI2 RND3 ROR1 RPL22L1 RPL34 RPS12 RPS18 RPS21 RPS26 RPS29 RPS6KA2 RSAD2 RSPO3 RUNX3 SALL1 SAMD9 SAMD9L SAT1 SATB1 SCARA3 SCD SCUBE3 SELENOM SEMA4B SEMA5A SERINC2 SERPINB2 SERPINB7 SERPINF1 SERPING1 SERTAD4 SESN3 SEZ6L2 SFRP1 SGCG SGMS2 SHISAL1 SIM2 SKAP2 SLC16A6 SLC17A5 SLC1A4 SLC22A4 SLC29A1 SLC38A5 SLC7A14 SLC7A8 SLFN11 SLIT3 SMPD1 SMYD3 SNED1 SOD2 SORT1 SOX4 SPOCD1 SPOCK1 SPON1 SPON2 SPRY4 SQSTM1 ST6GALNAC6 STAM STARD10 STC2 STMN2 STMN3 STS STX3 SYNE3 SYNPO2 TANC1 TANGO6 TBX18 TBX3 TCIM TDO2 TEAD4 TFPI2 TGM2 THBS4 TIPARP TIPE3 TLE3 TLE4 TMEM132A TMEM158 TMEM176B TNFAIP6 TNFRSF21 TNIP1 TNXB TOM1 TOMM7 TP53INP2 TPP1 TPST1 TRAPPC14 TRIB2 TRIB3 TRIM22 TRIM5 TRIM55 TSPAN13 TTK TTYH3 TWIST1 TWIST2 TYRO3 UAP1L1 UCHL1 UCK2 UHRF1 UNC119B UNC5B UNG UPP1 UQCR10 VEGFC VGLL3 VIT VSTM4 WBP2 WDR76 WIPI1 WNT16 WNT5A WTAP ZC3H12A ZFC3H1 ZMIZ1 ZNF367 ZNF503

Column: pone.0189664.s003.xlsx-Null_vs_control-Gene
Genes (331): ABCC4 ABCC9 ABHD4 ABLIM3 ACE ACKR3 ACTG2 ADAMTS1 ADAMTS5 ADGRD1 AFAP1 AK5 AKR1C1 ALDH1A1 ALDH2 AMIGO2 AMPD3 ANKRD1 APOE ARHGAP22 ARID5B ARNT2 ARRDC4 ASF1B ATF3 ATXN1 BCAT1 BDKRB2 BGN BLTP3A BMAL2 BST2 C11orf96 CAMK2N1 CAPG CAV2 CCBE1 CCDC71L CCDC85A CCL5 CCN5 CCND3 CD82 CDC45 CDC6 CDCA4 CDCA5 CDCP1 CDK2 CEBPD CELF2 CEMIP CH25H CHI3L1 CLSPN CNIH3 CNN1 COBLL1 COL11A1 COL14A1 COL15A1 COL4A1 COL4A2 COL8A2 COXFA4L3 CPED1 CPZ CSF2 CSPG4 CSRP2 CTSH CTSS CXCL2 CXCL3 CXCL5 CXCL6 CXCL8 CYGB DAB1 DACT1 DENND2A DENND2B DEPTOR DHRS3 DKK1 DNAJC9 DUSP1 DUSP4 E2F1 EFEMP1 EGR1 ELN EML1 EMP1 EPDR1 ERAP2 EREG FAM111B FAM180A FAT4 FEN1 FHL1 FLT1 FMOD FOS FOSB FOSL1 FOXF1 FOXN3 FOXQ1 FST FZD4 FZD7 GADD45B GALNT15 GAS1 GDF15 GDNF GFRA1 GLI2 GLIS2 GNAI1 GNG2 GPAM GPC4 GPCPD1 GPR68 GPRC5A GPRC5B GULP1 HAPLN1 HAS2 HIC1 HOXA11 HOXA13 HSD3B7 ICAM1 IFI27 IFI6 IFRD1 IGFBP2 IGFBP7 IL13RA2 IL1RN IL6 IRAG1 IRS2 ITGA3 ITGA6 ITIH5 ITPR2 ITPR3 JAM2 JCAD JUN KCNE4 KCNIP3 KCNMA1 KCTD15 KIF26B KITLG KRABD1 KRT19 KRT34 KRT7 LAMA2 LAMB3 LAPTM5 LCP1 LDB2 LGR4 LHX9 LIMCH1 LIMS2 LMO7 LMOD1 LOXL4 LRP5 LY6K MAFB MALL MAN1A1 MATN2 MBNL2 MCAM MCM2 MCM3 MCM4 MCM5 MEGF6 MFAP5 MFRP MICA MILR1 MKNK2 MMD MMP11 MMP12 MN1 MUC1 MYBL1 MYBL2 NBPF1 NCOA7 NECTIN3 NEDD9 NEK7 NETO2 NGFR NHSL3 NIPAL3 NNMT NOTCH3 NPTX2 NR2F2 NT5E NTN1 NTN4 NTNG1 NUAK1 NXN OSR1 OSR2 PANX1 PAWR PCDH18 PCLAF PCOLCE2 PDCD1LG2 PDE4B PDE5A PDGFD PDLIM4 PEAR1 PHLDA1 PKDCC PKMYT1 PLAT PLAUR PLSCR4 PLXNB3 POU2F2 PPIF PRLR PRSS12 PRUNE2 PSG1 PTGDS RARRES2 RDH10 RGCC RGMB RGS3 RHOBTB3 RHOJ RPL22L1 RPS26 RRAD RRM2 S100A4 SATB2 SBSN SCFD2 SCN9A SCUBE3 SEL1L3 SEMA3D SERINC2 SERPINB2 SERTAD4 SFRP1 SFRP2 SGCG SHCBP1 SHISAL1 SIM1 SIM2 SIPA1L1 SLC38A1 SLC38A4 SLC43A3 SLC7A11 SLC7A14 SMAD3 SMIM43 SOCS3 SPOCK1 SPON1 SPRY2 SRGN SRPX2 SSTR1 STAC STEAP1 STEAP2 STEAP3 STMN3 STRA6 SULF2 SVEP1 SYNE1 TCF19 TCF7L1 TCIM TFAP2A TK1 TMEM158 TMEM200A TNFAIP2 TNFRSF1B TNFRSF21 TNFSF4 TNS3 TOR4A TRHDE TRIB2 TRIB3 TRPV2 TSHZ1 TSPAN13 TUFT1 UHRF1 UNC5B USP53 WNT16 WNT2 WNT5B ZFP36 ZNF281 ZNF367 ZWINT

Column: pone.0189664.s003.xlsx-DN_vs_Null-Gene
Genes (834): ABCB10 ABCC3 ABCC9 ABHD4 ABI3BP ACE ACSF2 ACTA2 ACTC1 ACVRL1 ADAM15 ADAM19 ADAMTS1 ADAMTS5 ADCK2 ADD3 ADGRD1 ADH1B ADISSP AGPAT5 AGRN AJUBA AK4 AKAP9 AKIRIN2 AKR1B1 ALCAM ALDH1A1 AMIGO2 ANGPT1 ANGPTL2 ANGPTL4 ANK2 ANKRD1 ANTXR1 APBB1IP APH1A APOD APOE AQP1 ARHGAP22 ARID2 ARL4C ARL6IP6 ARLN ARMC9 ARRDC4 ASAH1 ASF1B ATAD2 ATF3 ATF6B ATF7IP ATOH8 ATOSA ATP10D ATP11A ATP6V0A1 ATP6V1A ATP6V1E1 ATXN1 ATXN2 AVPI1 AZI2 B4GALT2 BAZ2B BCAS3 BDKRB1 BDKRB2 BDNF BGN BHMT2 BMAL2 BOP1 BPTF BRCA1 BRIP1 BROX BTBD19 C14orf132 CALCOCO1 CAP2 CAPG CAPRIN2 CARHSP1 CBLB CBX5 CCBE1 CCDC14 CCDC71L CCDC85A CCDC9B CCL2 CCN5 CCND1 CCND3 CCNE2 CCNG1 CCNG2 CCNL1 CCNYL1 CD47 CDC25A CDC45 CDC6 CDCA4 CDCA5 CDCA7 CDCA7L CDCP1 CDH2 CDK2 CDKN1B CDKN2D CDT1 CEBPD CEMIP CENPQ CENPU CEP95 CFD CH25H CHAF1A CHAF1B CHD6 CHMP1B CITED2 CLEC2B CLEC3B CLIP3 CLK1 CLN6 CLSPN CLU CNGA3 CNN1 CNN2 CNTNAP1 COBLL1 COL15A1 COL4A1 COL4A2 COL5A3 COL7A1 COL8A2 COMP CORO2B CPD CPNE7 CPSF1 CPT1C CPXM1 CREBRF CREBZF CRIM1 CRLF1 CRYAB CSRP2 CTBS CTPS1 CTSA CUL4B CUX1 CYB561 CYC1 CYCS CYGB CYP26B1 DAAM1 DAB1 DACT1 DCAF5 DCLK2 DCLRE1B DCTPP1 DDR1 DDX60 DDX60L DENND2A DENND2B DHCR24 DHRS3 DIP2B DKK1 DLST DMPK DNAJC9 DNMBP DNMT1 DONSON DPT DRAM1 DSN1 DTL DUSP1 DUSP5 DUSP6 DUT DYNC2H1 DYRK1B E2F1 E2F8 EEA1 EFNB1 EGFL7 EGR1 EGR2 EHD3 EIF1AX EIF4A3 EIF5A ELAPOR2 ELL2 ELN ELOVL6 EMG1 EML1 EMP1 EMP2 EMP3 ENPP1 EPAS1 EPHA2 EPHA5 EPHX1 ERAP2 EREG ERGIC1 ERI1 ERRFI1 ESCO2 ETV5 EXO1 F2RL2 F3 FABP5 FADS3 FAM111B FAM180A FANCG FANCI FAP FAT1 FAT4 FAXDC2 FBL FBLIM1 FBXO32 FCGRT FEN1 FIGNL1 FJX1 FKBP5 FLT1 FMN2 FN3KRP FNIP1 FOS FOSB FOXF1 FTL FUCA1 FUS FZD1 FZD2 G0S2 G6PD GABARAPL1 GABBR1 GABRE GALNT14 GALNT5 GAR1 GAS7 GBA1 GBP1 GBP2 GCC2 GDF10 GDF15 GFRA1 GGCT GINS1 GINS2 GINS4 GLI2 GLMP GLRX GNAI1 GNG5 GNPNAT1 GNPTAB GOLGB1 GPAM GPC4 GPM6B GPNMB GPR153 GPRC5B GPRIN1 GPT2 GPX4 GRAMD1A GRIK2 GRN GSDME GULP1 H2AZ1 H2BC12 HAS2 HELLS HELZ HERC6 HEXIM1 HINT3 HIVEP1 HMGA1 HMOX1 HNRNPAB HOXA11 HOXA13 HS6ST1 HSBP1L1 HSD11B1 HSD17B14 HSD3B7 HSPA2 HSPB1 HSPB7 HSPB8 ICAM1 ICMT ID1 ID2 ID3 IDS IER2 IER5L IFI44L IFIH1 IFIT1 IFIT2 IFIT3 IFITM1 IFITM3 IFRD1 IFRD2 IFT81 IGF2R IGFBP5 IGFBP7 IK IL1B IL6 IL7R INHBA IRAG1 IRS2 ISCU ITGA11 ITGA4 ITIH5 ITPR3 JOSD1 JUNB KAZN KCNE4 KCNJ15 KCNMA1 KCTD17 KDM5B KDM6B KIF26B KIZ KLF13 KLF6 KLHL24 KLHL5 KMT2E KRABD1 KREMEN1 KRT19 KRT34 KRTAP1-5 L3MBTL3 LACC1 LACTB LAMA2 LAMB3 LAYN LCP1 LDB1 LDB2 LENG8 LGR4 LHX9 LIG1 LIMCH1 LITAF LMNB1 LMNB2 LMO7 LMOD1 LNX1 LRP5 LRP6 LRR1 LRRC8C LRRN4CL LSM2 LUM LY96 LYPD6 MAD2L1 MALL MAN1A1 MANBA MANF MAPK8IP3 MARCHF4 MARCHF6 MARCKSL1 MBNL2 MCAM MCM10 MCM2 MCM3 MCM4 MCM5 MCM6 MCM7 MCM8 MCMBP MCUB MDK MDM2 ME1 MEDAG MEIS1 MEIS2 MEOX2 MEX3B MFAP5 MFGE8 MGARP MIA2 MIA3 MID1 MIF MKX MMP11 MMP12 MMS22L MN1 MOSPD1 MPDZ MRGPRF MRPL24 MRTO4 MSH2 MTHFD1 MX1 MX2 MYBL2 MYC MYDGF MYL9 MYLK MYO19 NABP1 NASP NATD1 NCAM1 NCAPG2 NCLN NCOA7 NDUFA3 NDUFB2 NECTIN1 NECTIN2 NEK7 NEU1 NEXN NFAT5 NGFR NIBAN2 NINJ1 NISCH NOP16 NPM3 NPTX2 NQO1 NR2F2 NRG1 NRN1 NT5E NTN4 NUDT1 NXN OAS1 OAS2 OGDH OLFML2A ORC1 ORC6 OSBPL8 OSGIN1 OSR1 OSTM1 OXCT1 OXTR P3H2 PAICS PAK1 PAQR4 PARK7 PARP1 PARP14 PBX1 PBXIP1 PCLAF PCMT1 PCMTD1 PCNA PDE1C PDE4B PDE5A PDGFRL PDLIM1 PDLIM2 PDLIM7 PENK PGAM5 PGPEP1 PHETA2 PHF21A PI4K2B PILRB PKMYT1 PLA2G4C PLAC9 PLAT PLCG1 PLEKHA2 PLEKHA5 PLEKHJ1 PLEKHM1 PLK2 PLOD2 PMVK PNISR PNP POLA1 POLA2 POLD1 POLD3 POLE2 POLE3 POLR2A POLR2G POPDC3 PPAT PPL PPP1R3C PREX1 PRIM1 PRIM2 PRKG2 PRLR PRSS12 PRSS23 PRXL2B PSG1 PSG4 PSPH PTDSS1 PTGDS PTGES PTGS2 PTN PTPRJ PTPRK PTPRM PTPRN PTPRS PUS1 QNG1 R3HDM2 RAB8B RAC2 RAD51 RAD51AP1 RARRES2 RASD1 RASSF1 RB1CC1 RBL1 RBM24 RBM3 RBPJ RECQL4 REPIN1 RERE REV3L RFC2 RFC3 RGMB RGS4 RHBDF2 RHOJ RHOQ RIGI RLF RMI2 RNASEH2A RPA1 RPA2 RPL13 RPL22L1 RPL34 RPL38 RPL39L RPL7L1 RPS12 RPS18 RPS21 RPS29 RPS6KA2 RRM1 RRM2 RSF1 RSPO3 RSPO4 RSRP1 RUVBL1 S100A10 S100A16 S100A4 S100A6 SATB1 SCFD2 SCN9A SDC4 SDF2L1 SEC61G SECISBP2L SEL1L3 SELENOM SEMA3A SEMA3B SEMA3D SEMA3F SEMA4B SEMA5A SERINC2 SERPINB7 SFRP1 SFRP2 SGMS2 SHCBP1 SHISAL1 SHROOM3 SIM1 SIPA1L1 SIPA1L3 SIVA1 SIX1 SIX4 SLC16A4 SLC19A1 SLC1A4 SLC25A37 SLC25A5 SLC29A1 SLC2A1 SLC35F2 SLC38A4 SLC38A5 SLC38A6 SLC43A3 SLC6A6 SLC7A11 SLC9A7 SLFN11 SMARCA1 SMARCD3 SMC1A SMIM43 SMPD1 SMPDL3A SNED1 SNRPB SNRPE SOCS1 SOCS2 SOCS3 SORT1 SOS2 SOX4 SPECC1 SPON1 SPRY2 SPRY4 SQSTM1 SRPRB SRPX2 SRRM2 SSPN ST6GALNAC6 STAM STARD10 STAT2 STC2 STEAP1 STEAP1B STEAP2 STEAP3 STMN2 STRA6 SULF1 SULF2 SVEP1 SYNE3 TALDO1 TANC1 TBK1 TBKBP1 TBL1XR1 TBX3 TCEA3 TCF19 TCIM TENM3 TEX30 TFAP2A TFDP1 TFPI2 TGFB1 TGM2 THBS4 THOP1 TIMELESS TIPARP TIPE3 TIPIN TK1 TKT TLE4 TLK1 TMEM109 TMEM42 TNFAIP2 TNFAIP6 TNFRSF1B TNIK TNIP1 TNRC6A TNS3 TNXB TOM1 TOMM40 TONSL TP53INP1 TP53INP2 TPP1 TPST1 TRAPPC14 TRHDE TRIM22 TRIM5 TRIP13 TSHZ1 TSLIG3B TSPO TSPYL2 TTC14 TTLL12 TTYH3 TUBA1B TUBA1C TUG1 TWIST2 TYRO3 UAP1 UAP1L1 UBA7 UBE2T UBR4 UBR7 UCHL1 UCK2 UHRF1 ULK1 UMPS UNC119B UNG USP1 USP53 VAC14 VAMP5 VARS1 VPS41 VRK1 VSTM4 WBP2 WDHD1 WDR76 WNT2 WNT5A WSB1 XAF1 XG YKT6 YPEL2 YPEL5 ZBED11 ZBTB18 ZC3H12A ZFC3H1 ZFP36 ZHX2 ZKSCAN1 ZKSCAN8 ZMIZ1 ZMYM2 ZMYND19 ZNF281 ZNF292 ZNF367 ZNF480 ZNF503 ZNF827 ZSWIM6 ZWINT

Column: pone.0189664.s003.xlsx-DN_Null_vs_control-Gene
Genes (169): ABCC9 ABI3BP ABLIM3 ACE ACKR3 ACTG2 ADGRD1 ADH1B AEBP1 AFAP1 AMPD3 APBB1IP APOD AQP1 ARHGAP29 ARL4C ARRDC4 BST2 CCN4 CCNYL1 CD82 CDCP1 CFD CHI3L1 CLEC3B CLU COL11A1 COL14A1 COL15A1 COL5A3 COL8A2 COMP CPED1 CPSF1 CRISPLD2 CTSS CXCL2 CXCL3 CXCL5 CXCL6 CXCL8 CYGB CYP26B1 DEPTOR DPYD DUSP4 EDN1 EFEMP1 EFNB1 ELAPOR2 EMB FAM180A FBXO32 FKBP5 FLT1 FOXP1 FOXQ1 FST FZD4 GADD45B GALNT15 GAS1 GAS7 GLIS2 GNG2 HIC1 HOXA11 HSPB8 IER3 IFI27 IFI6 IGFBP2 IK IL1RN IL7R ITGA3 ITGA6 ITIH5 JCAD KCNQ5 KCTD15 KREMEN1 KRT19 KRT7 KRTAP2-3 LAMB3 LAPTM5 LAYN LIMCH1 LMCD1 LOXL4 MAFB MALL MATN2 MEGF6 MFAP5 NECTIN3 NEDD9 NES NFKBIA NIPAL3 NNMT NOTCH3 NTN1 NTNG1 NUAK1 OLFM2 OLFML2A OSR2 PCOLCE2 PDCD4 PDGFD PDGFRL PEAR1 PHLDA1 PKDCC PLK2 PLSCR4 PLXNB3 PODN POU2F2 PPL PRLR PRSS23 PRUNE2 RARRES2 RDH10 RGCC RGS3 ROR1 RPS26 RPS29 RPS6KA2 SAMD9L SCARA3 SCUBE3 SEL1L3 SERPINB2 SERPINF1 SERTAD4 SFRP2 SGCG SGMS2 SHISAL1 SIM2 SLC7A14 SLIT3 SPOCK1 SPON1 SPRY4 STMN3 SULF2 SVEP1 SYNE1 SYNPO2 TCF7L1 THBS4 TLE4 TMEM158 TNFRSF21 TRAPPC14 TRIB2 TRIB3 TSPAN13 UCK2 UNC119B UNC5B VIT WNT16
